Paper: PMC3305841
Gene lists read by software from the paper's tables and supplementary files (Rummagene). Names were converted to human gene symbols, whatever the organism studied; row order is not kept.

Column: nihms343276.nxml--Symbol
Caption: psoriasis (Suarez-Farinas et al., 2010), as well as after IFN-γ injection, is presented in **Table 1**  Microarray fold change values of select inflammatory genes upregulated in skin after IFN-γ injection compared to placeboPsoriasisCXCL11CXCL9CCL8CXCL10CCR1CX3CL1CCL2CCR2CCL5CCL13CXCR4CCL7CCR5CCL4CCL19IL12RB2STAT1TNFLTbIL6IL7RIL2RGIL1BS100A9TLR2TLR1TNFSF10S100A8S100A12S100A7ICAM1VCAM1
Genes (31): CCL13, CCL19, CCL2, CCL4, CCL5, CCL7, CCL8, CCR1, CCR2, CCR5, CX3CL1, CXCL10, CXCL11, CXCL9, CXCR4, ICAM1, IL12RB2, IL1B, IL2RG, IL6, IL7R, S100A12, S100A7, S100A8, S100A9, STAT1, TLR1, TLR2, TNF, TNFSF10, VCAM1
